Paper: PMC9940271
Source: Rummagene, which extracts columns of genes from supplementary tables. Genes are given as human symbols even where the study used another organism, and not in the table's order.

Column: Table_1.xlsx-S10_Table-Supplementary_Tabe_10-_Differentially_expressed_proteins_48_hpi_versus_Control
Caption: Click here for additional data file
Genes (70): UCHL1, BSG, ALDH9A1, ISG15, PGRMC1, HK2, NUDC, ATP2B4, CKAP4, H1-2, PTMS, YBX3, VAPB, AFG3L2, ATP1A1, FABP3, NAP1L4, PDIA4, SDHA, SUCLA2, DYNC1I2, RPS13, RPN1, RAB10, H1-0, RBBP7, SFPQ, DSG2, HMGB2, ITGB1, RHOA, CSRP3, SRSF5, HK1, TOMM70, UGP2, MYH6, SLC25A11, SLC25A4, HSPG2, COL4A2, LPP, TFRC, SLC16A1, FN1, VAPA, HMGN2, ATP5F1C, MTCH2, ATP5PB, APEX1, DES, CDC42, HTATSF1, TRIOBP, ATP2A2, MX1, PRKCSH, CNBP, CD99, ERP44, ACTC1, MDK, H1-5, RPL17, SLC25A3, GNAI2, FERMT2, KTN1, SLC16A3
